Paper: PMC12110449
Gene lists read by software from the paper's tables and supplementary files (Rummagene). Names were converted to human gene symbols, whatever the organism studied; row order is not kept.

Column: brainsci-15-00518.nxml-Table_1-Genes
Genes (8): BANK1, GRIN1, IFIH1, IRF7, LRRK1, MADD, NR1H3, TBX21
